Paper: PMC6059447
Gene lists read by software from the paper's tables and supplementary files (Rummagene). Names were converted to human gene symbols, whatever the organism studied; row order is not kept.

Column: pone.0200790.s006.docx-0-gene
Caption: software. The list of pluripotent markers, MSC markers, and paracrine factors are shown in **S2 Table**  Genes of pluripotent marker, MSC marker and paracrine factor.(DOCX)  Click here for additional data file
Genes (118): ALCAM ANPEP APOE BCL2 BIRC5 BRIX1 CCL2 CCL20 CCL26 CCL3 CCL4 CCL5 CCL7 CCR8 CD200 CD44 CD58 CD63 CD82 CD9 CD99 CDC42 CDK1 CHD1 CHD7 COL1A1 COL3A1 CRIPTO CSF2 CTNNB1 CX3CL1 CXADR CXCL1 CXCL10 CXCL11 CXCL12 CXCL2 CXCL5 CXCL8 DNMT3B DPPA2 DPPA3 DPPA4 DPPA5 ERBB2 FGF2 FGF4 FOXD3 FUBP3 FUT4 GABRB3 GAL GDF3 GDNF GPC4 GRB7 HDAC2 HDGF HGF HLA-A HLA-B HLA-C HLA-G HMOX1 ICAM1 ICAM2 ICAM3 IDO1 IFITM1 IFNGR1 IGF2BP1 IL10 IL4R IL6 ITGA1 ITGA5 ITGA6 ITGAE ITGAV ITGB1 ITGB2 ITGB3 KAT5 KLF4 LEFTY1 LEFTY2 LIF LIN28A MCAM MME MMP2 MMP9 MYBL2 NAT1 NECTIN2 NECTIN3 NGF NGFR NODAL NR5A2 NT5E PIGF PODXL RIF1 SALL4 SCN1A SFRP2 SOX15 TFRC THAP11 THY1 TIMP1 TNFRSF1A TNFRSF1B UTF1 VCAM1 VEGFA ZFP42
